Paper: PMC2246280
Gene lists read by software from the paper's tables and supplementary files (Rummagene). Names were converted to human gene symbols, whatever the organism studied; row order is not kept.

Column: gb-2007-8-10-r205.nxml--Gene_ID
Caption: a genome-wide LA search in all four gene expression databases. Figure 3 and Table **2**  Genes detected in the liquid association analysis shown in Figure 1MBPPRKCASLC1A3A2MGRM3GFAPCDR1ROM1CACNA1AGRIA3SOX21IL7RIGHG3IGLJ3HLA-AHLA-BHLA-CHLA-GB2MPTPRCEVI2ATAP2TRIM10SIAT1MAGIRF1APOEPDGFASIAT8ASOX4SOX9HLA-DQB1EPHA2GMFBPDGFRAPLP1KLK6PMP2CTNND2NTRK2PKP4
Genes (38): A2M, APOE, B2M, CACNA1A, CTNND2, EPHA2, EVI2A, GFAP, GMFB, GRIA3, GRM3, HLA-A, HLA-B, HLA-C, HLA-DQB1, HLA-G, IL7R, IRF1, KLK6, MAG, MBP, NTRK2, PDGFA, PDGFRA, PKP4, PLP1, PMP2, PRKCA, PTPRC, ROM1, SLC1A3, SOX21, SOX4, SOX9, ST6GAL1, ST8SIA1, TAP2, TRIM10
